Paper: PMC11647231
Source: Rummagene, which extracts columns of genes from supplementary tables. Genes are given as human symbols even where the study used another organism, and not in the table's order.

Column: mmc1.docx-1-Gene
Genes (8): SPP1 VEGFA BGLAP BMP2 MAP2 RUNX2 TUBB3 PECAM1
